Source: Rummagene, which extracts columns of genes from supplementary tables. Genes are given as human symbols even where the study used another organism, and not in the table's order.

Genes (912): AADAC AASDHPPT ABCA1 ABCA4 ABCG5 ABCG8 ACACB ACAD11 ACCSL ACE ACOT11 ACOX1 ACSL1 ACSS1 ACTR3 ACTR3B ACVR1 ADAMTS17 ADAMTSL2 ADARB2 ADD3 ADORA1 AFAP1L2 AFF3 AGAP1 AGAP3 AGFG2 AGPAT2 AGT AHRR AIFM2 AIFM3 AK2 AK4 AKAP13 ALDH8A1 ALPL AMBP AMPD1 AMPH ANAPC1 ANAPC7 ANK2 ANK3 ANKRD11 ANKUB1 ANO1 ANO10 ANTXR2 ANXA4 AOPEP AP1AR AP3S2 AP4E1 APBB2 APH1B APOC4 ARFIP1 ARHGAP26 ARHGEF28 ARHGEF4 ARHGEF7 ARID1B ARPC1A ARRB2 ARSB ARSG ASAP2 ASL ATF7IP2 ATP13A3 ATP2C1 ATP8A1 ATP8A2 ATP8B1 ATP8B4 ATXN7L1 AUTS2 AVL9 AXIN2 B9D1 BABAM2 BACE2 BACH1 BCAM BCAR3 BCAS3 BCL3 BICC1 BICD1 BIN1 BMAL1 BMPR1A BNIP5 BRCA1 BRF1 BRPF3 BTD C6orf89 CACHD1 CACNA1D CACNB2 CACNB4 CADM1 CAMSAP1 CAPZB CASQ2 CAST CASZ1 CAVIN1 CCAR1 CCDC62 CCDC66 CCDC7 CCN4 CCT5 CD24 CD28 CD2AP CDC42BPB CDC73 CDH13 CDK6 CDS2 CEMIP2 CEP112 CEP192 CEP290 CEP85 CEP97 CERS6 CFAP298-TCP10L CFAP57 CFAP97 CHDH CHP1 CHST10 CHSY1 CLASP1 CLEC16A CLPB CLTA CLVS1 CMC2 CMIP CMTM8 CMYA5 CNDP1 CNKSR3 CNNM2 CNOT2 CNTLN CNTNAP4 COBL COL22A1 COL4A1 COX5A COX7A2L COXFA4L3 CPAMD8 CPED1 CPM CPS1 CRACD CREBBP CRKL CRPPA CRY1 CSGALNACT1 CSMD3 CSTPP1 CTBP1 CTNNA1 CTPS1 CUX2 CWC27 CYFIP2 CYP2C8 CYP4A11 DAB1 DAB2IP DAP DCAF6 DCAKD DCC DCP2 DCT DENND1A DENND2B DGKH DHODH DIP2C DIS3L DISC1 DLEC1 DLG2 DMPK DNAH1 DNAH5 DNAJC1 DNAJC16 DNAJC5G DNM1L DOCK1 DOCK10 DOCK4 DOCK6 DOCK9 DPH5 DPT DPYS DSCAML1 DZIP1 EARS2 EBF1 ECE1 ECHDC2 EDAR EDEM2 EFNA1 EFNA5 EHD4 EIF2B3 EIF4E3 EIPR1 ELAC1 ELK3 ELL2 EML4 EML6 EMP1 ENG ENGASE EPB42 EPHA6 EPRS1 EPS15 EPS15L1 ERGIC1 ERI3 ESYT2 EVA1C EVI5 EXD3 EXOC3L4 EXOC6 EXOC6B EXTL2 EYS FADS2 FAH FAM107B FAM117A FAM120A FAM149A FAM168A FAM184B FAM193A FAM78A FAT1 FBRSL1 FBXL13 FBXL4 FBXO42 FFAR4 FGF1 FGL1 FHAD1 FHOD3 FMNL1 FMNL3 FMO4 FOLH1 FOXJ3 FOXP1 FRMD4A FRRS1L FUCA1 FUT5 FUT8 FXR1 FXYD2 GABRR1 GALNT18 GALNT2 GAPVD1 GATAD2A GFPT1 GIGYF2 GIN1 GIPC2 GIT2 GLIS3 GLO1 GLYATL2 GNA12 GNAI3 GNG12 GOLGA4 GOLGA5 GOLPH3L GOT2 GPR132 GPR157 GPR55 GPT2 GPX2 GRAMD1C GRAMD2B GRAMD4 GRB10 GREB1L GRK5 GRK6 GRM8 GSE1 GTF2A1 HAAO HACD2 HDAC4 HECTD4 HEMK2 HIKESHI HIPK2 HIPK3 HIVEP1 HIVEP3 HMG20A HNRNPA2B1 HPCAL1 HPS1 HRH4 HSD17B6 HSPG2 HTT ICOS IFT140 IFT88 IGF1R IGF2BP3 IGF2R IGSF5 IL1RN IMMP2L INO80C INPP5A INTS10 IQCK ITCH ITGA1 ITGA11 ITGB5 ITIH1 ITPR2 ITSN1 KAT7 KCNC1 KCNMA1 KCNN3 KCTD1 KDM4A KDM4B KDM8 KHK KIAA0586 KIAA0825 KIAA0930 KIAA1671 KIF13B KIF16B KIFC3 KLF12 KLF15 KLF5 KLHL24 KLHL26 KLHL38 KRT8 LAMA3 LAMB4 LARP4B LCP1 LDAH LDLRAD3 LDLRAD4 LGR4 LGR6 LHPP LIMK2 LIN52 LIN54 LINS1 LITAF LMCD1 LMF1 LOC124903162 LONRF2 LOXL2 LRCH1 LRIG1 LRMDA LRRC23 LRRC28 LRRC55 LRRC8A LRRFIP2 LSG1 LTBP2 LYST MACF1 MACROD1 MACROD2 MAGI1 MAIP1 MALRD1 MAMDC4 MAML2 MAML3 MAP2K1 MAP2K5 MAP3K8 MAP4 MAPK4 MAPK8IP3 MAPKAP1 MAPRE3 MARCHF10 MARK3 MASP1 MAST4 MBP MCF2L MCTP2 MDN1 MED21 MEDAG MEGF10 MEGF6 MEIS1 METTL15 MGMT MGRN1 MGST1 MGST2 MICU1 MIGA2 MINDY2 MINDY3 MINDY4 MIPEP MLLT10 MMD MMRN2 MORN1 MOV10 MPG MPP7 MPV17L2 MRPL1 MRPL42 MRPS5 MS4A4A MTCL1 MTCL2 MTHFD2L MTHFS MTRF1 MTUS1 MUSTN1 MVB12B MVP MXRA7 MYCBPAP MYCN MYL3 MYO15B MYO5B MYO7A MYOM1 MYORG N4BP1 NAALADL2 NAV2 NCOA2 NCOR1 NCOR2 NDUFAF2 NEDD1 NEIL1 NEIL3 NEURL3 NFATC2 NHSL1 NOL9 NOS1AP NOS2 NR1H4 NRCAM NRP2 NT5DC3 NTAQ1 NTM NUP35 NVL OPCML OSBPL6 P2RY14 P4HA2 PACSIN2 PADI2 PAFAH1B1 PAG1 PALM2AKAP2 PAM PANK2 PAPSS2 PARD3 PARD3B PARVA PATJ PCCA PCK1 PCSK5 PCSK6 PCTP PDCD1LG2 PDCD2L PDE4D PDE8B PDGFRL PDPN PDPR PDZRN3 PECAM1 PELI1 PEPD PER2 PFKFB2 PGBD5 PHACTR1 PHC2 PHF12 PHGDH PHKB PHLDB1 PHLDB2 PHLPP2 PI4KA PIK3IP1 PIKFYVE PITPNC1 PITPNM2 PITPNM3 PKD2 PKIG PKP4 PLA2G6 PLAT PLCH1 PLD1 PLEKHA6 PLEKHS1 PLPP3 PLS1 PLXNC1 PMPCA POU2F1 POU6F2 PPARGC1A PPARGC1B PPFIBP2 PPP1R12B PPP1R13B PPP1R1C PPP2R1B PPP2R5C PRCD PRDM16 PRDX1 PRKAR1A PRKAR1B PRKCE PROM1 PRUNE2 PSD2 PSD3 PTGES3 PTGFRN PTGIS PTPN11 PTPRD PTTG1IP PYGO1 QKI R3HDM4 RAB11A RAB11B RAB20 RAB2A RAB31 RAB38 RAB4B RAD51B RAD54B RAI1 RAI14 RALGAPA2 RALGPS1 RAMP1 RANBP10 RANBP3 RANBP3L RAP1GAP RAPGEF1 RAPGEF2 RAPGEF4 RAPGEF5 RARA RARRES1 RARS2 RASSF3 RBBP8 RBFOX1 RBM20 RBM26 RBPMS RBPMS2 REPIN1 RERE RFPL4B RFX6 RGMA RGPD4 RGS5 RHPN2 RIN2 RNASEH2B RNF130 RNF216 RNF4 RNF43 RORA RPTOR RSBN1 RSPRY1 RTN4 RTN4RL1 RTTN RUNX1 RXRA S100Z SACK1A SAMD4A SAMD5 SCIMP SCLY SDK1 SDK2 SEC14L1 SELENOO SEMA5A SERPINC1 SF3B1 SFXN5 SGK1 SGSM2 SH2D6 SH3PXD2A SH3RF1 SH3RF3 SH3TC1 SHANK2 SHROOM3 SIAH1 SIPA1L2 SIPA1L3 SIRAL1 SKI SLAMF9 SLC10A1 SLC12A2 SLC12A8 SLC14A1 SLC16A3 SLC16A4 SLC17A1 SLC22A1 SLC22A15 SLC22A2 SLC22A23 SLC25A15 SLC25A29 SLC25A32 SLC29A3 SLC35D4 SLC35E3 SLC38A10 SLC38A8 SLC39A10 SLC39A14 SLC44A1 SLC4A4 SLC52A1 SLC6A13 SLC6A4 SLC7A11 SLC7A2 SLC9A1 SLC9A9 SLX4IP SMAD2 SMAD3 SMAD7 SMARCA4 SMCO4 SMYD4 SND1 SNORC SNTB2 SNX25 SNX4 SNX8 SOAT1 SORBS1 SORBS2 SORL1 SOS1 SP100 SPAG17 SPATA13 SPDEF SPECC1 SPMIP2 SPON1 SPRED2 SPRYD3 SPSB1 SPTAN1 SPTBN1 SPTSSA SRCAP SRSF10 SS18L1 SSH1 ST6GALNAC4 STARD13 STAT5B STK11 STK39 STPG2 STX18 STX19 STX1B STX7 STX8 STXBP6 STYXL1 SUFU SUPT16H SUSD4 SUZ12 SVIL SYN3 SYNE2 SYNPO TADA2B TANC1 TAOK3 TBC1D14 TBC1D16 TBC1D22A TBC1D22B TBC1D31 TBC1D5 TBC1D8 TBXAS1 TCAIM TCF4 TCF7L2 TCIRG1 TEAD1 TECPR2 TENM3 TESC TET3 TF TFCP2 TFCP2L1 TGFBR3 THADA THEM4 THNSL1 THRAP3 THSD4 THSD7A TIMP2 TJP2 TLE4 TLL2 TLNRD1 TLR3 TMCC3 TMCO4 TMED3 TMEM120B TMEM131L TMEM176B TMEM245 TMEM45A TMEM63C TMOD3 TNFSF10 TNRC18 TNRC6A TNS1 TNS3 TOM1 TOM1L2 TOX2 TP53BP1 TPM4 TPP2 TPST1 TRABD2A TRAF5 TRAK1 TRAPPC10 TRAPPC6B TRAPPC8 TRAPPC9 TRIM2 TRIP11 TRMT61B TRPM3 TRPS1 TSC22D4-C7ORF61 TSHZ1 TSNAXIP1 TSPAN9 TTBK1 TTC1 TTC13 TTC17 TTC7B TULP4 TXLNB TXNL4B TXNRD2 TYW1 UBE2L6 UBTD1 UGGT2 UGT1A9 URB2 USP15 USP40 UTRN UVSSA VAV2 VEGFA VGLL4 VIL1 VIT VPS13A VPS13B VPS4A VTI1A VTN VWA8 WDR26 WDR27 WDR37 WDR72 WDR91 WIPF1 WNT6 WWC1 WWOX XXYLT1 YIPF1 YTHDF2 ZC3H11D ZC3H4 ZCCHC14 ZDHHC2 ZFHX3 ZFP1 ZFPM1 ZHX3 ZKSCAN2 ZMIZ1 ZMYM4 ZNF101 ZNF107 ZNF148 ZNF236 ZNF263 ZNF296 ZNF324B ZNF407 ZNF444 ZNF462 ZNF536 ZNF558 ZNF585B ZNF609 ZNF662 ZNF710 ZNF776 ZNF787 ZPLD1 ZSWIM6
Column: table_s2_bbaf551.xlsx-alpha_marker_300_gene-Unnamed_14

Paper: PMC12536878
